Paper: PMC6004767
Source: Rummagene, which extracts columns of genes from supplementary tables. Genes are given as human symbols even where the study used another organism, and not in the table's order.

Column: fmed-05-00170.nxml--Gene
Caption: in several genes causative of the disease were detected in the last decade (Table **2**)  Genes associated to MCD and FSGSACTN4ADCK4ANLNARHGAP24ARHGDIAAVILCD2APCFHCOL4A3COL4A4COL4A5COQ2COQ6CRB2CUBNDGKEEMP2FAT1INF2ITGA3ITGB4KANK1KANK2KANK4LAGE3LAMA5LAMB2LMX1BMAGI2MTTL1MYH9MYO1ENPHS1NPHS2NUP107NUP205NUP93OSGEPPDSS2PLCE1PTPROSCARB2SGPL1SMARCAL1TP53RKTPRKBTRPC6WDR73WT1XPO5
Genes (49): ACTN4 ANLN ARHGAP24 ARHGDIA AVIL CD2AP CFH COL4A3 COL4A4 COL4A5 COQ2 COQ6 COQ8B CRB2 CUBN DGKE EMP2 FAT1 INF2 ITGA3 ITGB4 KANK1 KANK2 KANK4 LAGE3 LAMA5 LAMB2 LMX1B MAGI2 MYH9 MYO1E NPHS1 NPHS2 NUP107 NUP205 NUP93 OSGEP PDSS2 PLCE1 PTPRO SCARB2 SGPL1 SMARCAL1 TP53RK TPRKB TRPC6 WDR73 WT1 XPO5
